Source: Rummagene, which extracts columns of genes from supplementary tables. Genes are given as human symbols even where the study used another organism, and not in the table's order.

Genes (877): PLXND1, JAM2, MNDA, CENPE, CTSD, RGS5, TIMP2, ANXA4, SLC18A2, FCMR, JAG2, THBS2, CCND1, APOBEC3G, LTBP4, TCN1, GK, NRN1, RORA, ASPA, CEACAM6, INPP5D, PCNA, COL5A1, TENT5A, CD6, SOCS2, FABP1, TNFRSF12A, NTRK2, PDGFRB, FGF2, PLVAP, CXCL2, SPINT1, ARHGAP11A, PCLAF, PCDH9, CYYR1, TM4SF18, RAMP3, FN1, LUZP1, RGS10, PCDH17, GJA1, RDX, COL4A1, POU2F2, GYPC, SELE, FTH1, PTPRZ1, PPP1R14A, CD320, MVP, TGFB1, EMP2, CALD1, APOC1, PLCB1, KDR, PLLP, AP1S2, LPAR6, ASPN, MT1X, UTRN, FIGN, SPARCL1, TUBA1B, IFI27, COXFA4L3, PLIN2, TYMS, COXFA4L2, CCL5, MSR1, PCK1, FGF7, ATAD5, MDK, PKP4, TPM1, FADS3, SNX10, FYB1, MT1M, ANP32B, CREB5, PPP2R2B, CCL2, WFDC2, DST, ETS2, TMEM54, SOX10, MS4A7, MISP, CD74, NCF2, HLA-DPA1, SOX18, AFF3, PDLIM4, CPVL, COL14A1, C11orf96, FLT1, LUM, THSD7A, SOD3, REG1A, MYL12B, FXYD2, GADD45B, ID2, LGALS3BP, GPR183, LTBP1, TNFRSF1B, IGFBP6, USH1C, ANPEP, JUP, TYROBP, L1CAM, DLL4, CD37, SMOC2, DIPK2B, BCL2A1, CYTIP, KRT8, S100A13, FABP5, TEAD1, ONECUT2, CLU, PRNP, PRDX5, CCR7, APOA4, ANXA2, TAGLN, SLC45A3, TCF4, DUSP4, CD3E, HVCN1, CD3D, ADGRL4, TGFBR2, BMPR2, TSPAN3, SHANK3, WARS1, ANTXR1, LIF, SCN9A, CCDC80, ITGB2, ENG, SBSPON, MCAM, RGS2, PPIF, LIMD2, VGLL3, COL28A1, SPI1, KRT19, CLDN7, HMMR, TM4SF4, HMGB2, TRAT1, FAM110D, KRT18, MYBL2, CRYAB, PODXL, IL33, FABP2, CD52, CSTB, GDF15, C1QC, NPC2, IGFBP4, STMN1, GTSE1, PRDX2, HLA-DQA2, TXN, CD34, GPX3, APP, KLRB1, TNFSF13B, NRXN1, CES1, JCHAIN, MCTP1, CLDN4, EPS8L3, DOCK9, THBS1, ARHGEF26, CDC42SE2, CD44, ALOX5AP, ECRG4, VCAN, MXRA8, CRYBG3, EFEMP1, ITPRID2, COL1A2, ARHGAP24, LSR, SLC15A1, CDC42EP3, BANK1, CNOT6L, CORO1A, TMPO, SPINT2, CCL3L1, APOD, ITGA5, VWA1, HLA-DQB1, SOX17, SMIM24, SORCS1, LIPA, PDK4, RDH10, ADAMTS1, PBXIP1, NSMCE1, PLXNB2, CD14, CPA3, ABCA2, CTSZ, CSF3R, LTB, BASP1, GZMA, THBD, ICAM1, PRIMA1, DMD, CSRP2, CACYBP, VWF, BGN, GATA2, CD22, TFF2, PLPP3, DKK3, ECSCR, INHBA, CCL3, FBLN1, LAT, KCNMB4, ANP32A, FOXD3, SMAP2, IL3RA, C1orf162, HCST, COL4A2, CD163, CLEC11A, GARRE1, NNMT, ADIRF, DOK2, MFGE8, GPX2, SYTL3, TYMP, COL12A1, RAMP2, CTNNAL1, TPSAB1, TPX2, RHEX, CTSL, MRTFB, SEMA3B, ARHGAP29, MPZ, GAS7, CXCL8, CYB5A, GPC1, AQP1, MGST1, CYSTM1, PTPN22, SLC5A1, BCL11A, KIT, SGCE, ARHGAP18, CD2, LST1, RND3, FSTL1, KIF20B, MS4A1, SAMHD1, MAST4, FYN, PTTG1, LGALS4, NCAM1, CREM, CDKN3, F3, ORAI2, IGFBP7, LAPTM5, ITGB4, ZNF385D, TFF3, RAB27B, KIFC1, GC, SCGB3A1, HMGB1, MAOB, LHFPL6, SULT1C2, CRISPLD2, DMBT1, PLP1, HLA-DPB1, TCIM, MYL9, RARRES2, GZMM, FCGR3A, ATP1A2, APOB, ATP6V1B2, CREG1, PMP2, SLC25A37, HLA-DRB1, IL32, MYO1A, SRGN, DEFB1, HPGD, CADM1, S100P, RAB13, COL1A1, UBB, MS4A2, CD151, NRXN3, TREM1, TGFBI, ACSL4, CSRP1, CSF1R, S100A16, TACC3, UBE2T, CRIP1, SPINK1, CDC20, A2M, RBP2, ADCY4, CD83, IL18, PLAAT4, MMP7, ANXA1, KRT17, NAMPT, LTC4S, ACSL1, STC1, CDHR5, HMGN2, EMILIN1, PECAM1, CYP1B1, CAMK2N1, CAV1, SERPINB1, PHACTR1, FTL, TFPI, PMP22, THY1, MARCKS, TIE1, RGS16, RALGPS2, PSAP, SFN, BLVRB, EPAS1, MTUS1, EFNB2, IGFBP5, S100A6, INSR, STAB1, MAL2, CD247, GNG11, NRP1, CEMIP2, BCAM, ANKRD9, HSPA12A, PTPRB, LMTK1, PHLDA2, LYZ, CKS1B, CTSC, NHERF2, PPP1R16A, SLC4A4, FCGR2A, FGL2, S100B, DEK, FXYD1, EGFL7, SMIM5, ALOX5, SLIT2, AEBP1, RIPOR2, RRAD, GGT5, GRN, MUC5AC, DUSP2, TCF7, CD69, KNL1, ACKR1, MKI67, LGI4, CYBB, AKAP12, LDB2, EHD4, CALB2, NEDD9, ARL14, PILRA, MEIS2, S100A8, IL6ST, LMO4, SMIM3, DUSP6, GFRA3, SYNPO2, METRN, ID1, HSPD1, MYCT1, DGAT1, HES4, TPM2, HLA-DMB, CCNB1, CLEC7A, CLSPN, RGCC, TPSB2, DLC1, ARHGAP15, SFRP2, UACA, LAT2, PERP, DUSP14, SARAF, GZMK, TNFRSF13B, BRI3, GAS2L3, IL1B, TIMP3, CTSK, PMEPA1, ADRB2, CNN3, TSC22D1, C2CD4B, ADAM28, LY96, FRZB, DDR1, OLR1, PLPP2, NUPR1, EPS8L2, HLA-DQA1, UBE2C, CADM2, CXCL12, MAP1B, SFRP4, NCOR2, TMOD2, VASN, NR2F2, ERBB3, GSTP1, FXYD3, WWTR1, VIM, MRC1, IL7R, VPREB3, CPE, TIGIT, RRM2, CCN2, SHC4, SOX2, CRIP2, SIPA1L2, ANKRD36C, ADGRF5, TTYH1, CADM3, APOLD1, CALCRL, CST3, ESAM, LRRC4C, SERPING1, C21orf58, RBP7, BMP2K, CLDN5, MATN2, NTM, XKR4, S100A11, FAM167B, CTSB, LEO1, RARRES1, LMO2, LCK, AKAP19, TSC22D4, CYP3A5, TAGAP, FCGBP, NINJ1, CCR1, MIA, CXCL16, PTGDS, MMP2, SLC44A4, EZR, TNFRSF13C, XAF1, AGPAT2, SCN7A, ACADVL, SPRY1, GPNMB, GPRC5A, SPON2, CAVIN1, SPATS2L, CD9, HLA-DRB5, SPARC, ASAH1, CCL4, SLCO2A1, PLEKHA4, GSN, FCER1G, TSHZ2, TSPO, TUBA4A, CCDC85B, FKBP1A, PDLIM1, IL1RN, TMEM255B, ZBTB20, HSPB6, GPM6B, S100A10, CST7, DUSP10, ZNF503, SERPINF1, TK1, TSPAN8, TIMP1, ERG, SLPI, SLA, SECISBP2L, LGMN, SMIM22, COL6A2, CXCR4, ACP5, CFD, PTPRC, BIRC5, MUC3A, CD24, ABCC3, HLA-DRA, COMT, EMP1, GPR155, MS4A4A, HES1, TNS2, PPP2R5C, ARID5B, PTGS2, RASSF4, SELENOM, HAS2, TWIST1, NQO1, IGSF6, PLAC9, LMCD1, MFAP4, CD79B, S100A9, CDH5, DNMT1, OGN, ITPR1, MYO7B, DSE, PODN, HDC, SLC6A19, NFKBID, NDRG2, H2AZ2, FCGRT, ELOB, H2AZ1, CMTM5, CXCL3, C1QB, LCN2, CLEC14A, CD8A, TMC5, SAMSN1, KRT7, SPOCK2, CLEC2D, MUCL3, PALMD, C1orf198, PALLD, C1S, COL3A1, PHGR1, ARRB2, ITGAX, HEG1, CTSE, ITGB8, CNP, DAG1, CD79A, APOE, TUBA1A, CADM4, RELN, CDH19, MYH11, TUBB2B, FILIP1L, MUC1, RASSF7, SNCA, ADAMTS4, KHDRBS3, ITGA6, DUOX2, AURKB, G0S2, ANK3, CLDN18, EMCN, GSTA1, RUNX3, CCNB2, C1R, CD40, CXCL17, CLDN10, MXD1, NKG7, AIF1, CTSS, SLC67A1, H4C3, STOM, CAB39L, MAP4, FPR1, CLIC4, COL5A2, PLPP1, WSB1, SASH1, KIF22, EPCAM, BICDL1, LGALS2, ELK3, ADAM15, HOOK2, NUSAP1, ENDOD1, GLUL, MS4A6A, HSPG2, LGALS3, TOP2A, MYO6, LEPROTL1, NDRG1, RAI14, SPIB, CD68, RCAN1, PRSS23, IFI44L, LLGL2, RAC2, PTPRM, COL15A1, NPDC1, CHL1, ISLR, SDCBP2, ATP1B1, TFF1, MAFB, CD53, LCP1, PRRX1, AHR, BATF, MGP, LAPTM4A, TNFSF14, PCSK1N, CFH, CSF1, S100A14, PRAP1, QKI, DUT, FGFR1, SOX7, RNASE1, SMC4, CLEC2B, PTGS1, CDK1, PLEK, ADAMTS9, EHBP1, COL18A1, PIGR, LY9, SOD2, AGR2, SLC11A1, ALDH1A1, CTTN, SMYD3, ARL4C, HMOX1, CD200, RRBP1, CD93, ACTA2, CD3G, C3, PRCP, ALDOB, RAC1, TUBB, FAM107B, MMRN2, RHOBTB3, HELLS, CNKSR3, DSTN, CAPG, IL33R, SERPINA1, AREG, YPEL5, MUC5B, ID4, CTHRC1, C1QA, COL6A1, C7, FSTL3, LMO7, SLC22A17, MYLK, VWA5A, ROBO4, LYN, TM4SF1, RGS13, C19orf33, GCSAML, HPGDS, RGS1, CD7, C5AR1, HYAL2, COL6A3, CDHR2, LCP2, SLIT3, CTSG, NRP2, BAIAP2L2, TSPAN1, CENPF, NOTCH4, PCOLCE, TMPRSS15, PLAUR, ASPM, MAL, LAMB3, ADD3, AFDN, HCK, LSP1, ABCA8, MCF2L, NFIB, NOTCH3, EPB41L2, ELF3, CLDN3
Column: 12876_2025_3829_MOESM3_ESM.xlsx-Major_celltypes-Unnamed_7

Genes (1150): SMDT1, ZFAND2A, MARCKS, CD74, SLC20A1, MBD2, ARPC1B, EIF4B, RNMT, GLRX, GNL3, ATP1B3, TRAF1, BTN3A2, B2M, BUD31, TMEM256, HLA-DRB1, RASGRP2, SMIM14, ECE1, H2BC15, SMARCB1, RANBP2, ABI1, NACA, RACK1, AREG, AP1B1, KLF3, PRDM1, WSB1, TRIM13, NT5C, TCEA1, MBP, AGPAT5, SLCO4A1, PRR14L, CD53, SEC11C, YWHAZ, CDKN1A, TNFRSF1B, RNASET2, RHOF, UBE2I, MAP1LC3B, CDV3, CD69, EIF4H, IL2RA, UBE2N, DOK2, TXN, MKNK2, GPX4, PRXL2C, PLEKHA2, NUP98, NUCB2, HLA-DPA1, MEI1, COQ7, ATP5MC2, S1PR1, CCT3, VEGFA, GNAI2, NFATC1, TRIM44, PDE7A, SEC62, FMNL1, WAS, MTSS1, TNFRSF17, TXNRD1, ADK, LY86, ABHD14B, TAMALIN, STK4, SOD1, NR4A3, GADD45B, MAPRE1, SMG1, FCRL1, ARHGAP45, ZBTB32, SOX4, SLC25A33, CLMB, CAMK2D, SLC17A9, JPT1, SH3BGRL3, RAPGEF1, TRAK1, NKTR, ATF7IP, IL4R, ARHGAP24, HIP1R, SINHCAF, GNG2, CHI3L2, ADGRE5, RBM8A, BCAS2, CD72, FNIP1, MT2A, ODF2L, CREBRF, ICAM1, CYTIP, GNA13, FAM133B, TUBA1A, NSA2, ZNF326, PCGF5, TUBA1C, SPG7, TMSB4X, LYST, COX20, STIP1, USP36, TSC22D3, AKAP13, CD81, JOSD1, TNFSF9, ATP5F1D, HLA-F, LAIR1, RIPOR2, AHR, KLF10, WTAP, EDF1, VMP1, DIAPH1, PDLIM1, CORO7, ISCA1, TRIP12, TLR10, ALKBH7, IFI44L, EIF3D, ERP29, PACS1, NEU1, DUSP2, RAB21, UBE2S, CD38, MYDGF, RALGPS2, NGLY1, COTL1, SPRY1, SORL1, SOD2, BACH2, MAP3K2, TNFRSF18, LDHB, RGS2, HNRNPC, NABP1, SRSF3, ST8SIA4, ATP5PD, SFPQ, NFATC3, YY1, PILRB, TNFRSF13C, ATP1A1, TYMP, STARD5, RRAS2, PRNP, NFKB2, HSPA9, COXFA4, EGR3, GSTP1, STMN1, TMEM120B, ARL4C, FUS, WDFY1, CNPY3, TSPYL2, SH3BP5, UBQLN1, RBM38, ANKRD37, HIPK2, HLA-E, HOPX, NAA50, SH3BP2, CEPT1, KDM4B, MCTP2, APOBEC3G, PLAC8, ST13, GTPBP4, RIF1, ZNF791, GOLGB1, UQCRB, ZBTB20, SEPTIN6, NCK2, SIPA1L1, SMC6, STK17B, SESN3, BTF3, SEC61A1, PECAM1, PARVG, IRF3, CD48, FAM107B, IRF2BP2, H2AX, BCL11A, ASH1L, PRKCE, NUP58, CIB1, CHCHD10, CHORDC1, SLC9B2, IFI6, RBBP8, CEP128, CCND3, PSME1, RHOG, CTSH, PIK3IP1, CPNE5, DUSP10, HOMER1, DAZAP2, RNASE6, CAP1, XBP1, CAPZA1, IFI30, ZEB2, SLBP, EIF4A1, BBX, EEF1B2, ATP6V0D1, HSP90B1, GBP3, DBI, SOCS1, ANKRD11, SELENOT, PRDM2, RASD1, EFHD2, CRIP2, SLC50A1, FNBP1, PJA2, PPIF, CEBPZ, NRIP1, NAMPT, VOPP1, CRIP1, ISG20, EIF5B, LTB, PAX5, ANP32E, PFN1, EIF3L, PPP1R18, SEPTIN1, COX17, SEL1L, GALNT1, AQP3, RB1, PNN, LSM7, TFEC, KRAS, MBNL1, MAP4, ETS1, RALGDS, TMEM154, RSL1D1, BLOC1S2, MYCBP2, HGSNAT, PLP2, TRAPPC1, ABCF1, HIVEP1, COX6C, SGK1, POLD4, ATP6V0A1, EVL, RYBP, ZNF331, ADD3, FXYD5, CD99, GBP5, NCF1, UXT, CD79B, RASGRP1, YBX3, EIF4A3, SIT1, CD55, SLC5A3, LPCAT1, HLA-DRA, JADE2, CD22, STAG3, SELENOW, GRK6, CACYBP, ITSN2, CLEC2D, UBE2A, CSNK1A1, CIMAP1B, TGIF1, RGCC, CD83, MORF4L2, LYPLAL1, PAXX, RABGAP1L, UBE2J1, IKZF1, PAG1, POMP, BPTF, TENT5C, ABCB4, GLA, PBX4, S100A11, GALNT2, GNAI3, PIKFYVE, CCL3, DYNLL1, SSR4, EPS8, CMTM6, CYRIA, SLC25A6, NIBAN1, SPAG9, HLA-DMB, MSN, PSMA7, FCRLA, ANAPC16, BIRC2, TRIM56, S1PR2, ESF1, CKS2, DNAJB9, HLA-DRB5, RBM3, CD1C, MTHFD2, PHPT1, TPR, PEBP1, ACAP1, DNAJA4, PTPN1, MARCHF1, RPA3, CD58, KCNK6, RASGEF1B, BCL2, CCDC50, CEMIP2, LIMD2, GPSM3, HNRNPU, INPP5D, TNFAIP2, DERL3, KLHL21, PLK3, TARS1, HEXIM1, BIN1, MTMR6, H3-3A, HAPSTR1, RAB11FIP1, ABRACL, EIF3G, PPID, ARHGDIB, MT1E, CD44, PKM, PPIG, TSC22D4, SLC30A1, IL21R, ELL2, PTGES3, TMEM123, ZSWIM6, ZBP1, PNO1, MPG, LGALS9, EEF1A1, CHST2, RAB31, SELENOM, COMMD6, NDUFB8, YWHAQ, GNB5, CD82, ZNF395, CPEB4, SPEN, PLEKHA1, LAT2, KMO, GAPT, MRTO4, PARP14, CYCS, CDC40, TCP1, PELI1, NIPA2, VAV3, DDIT3, RHEB, AP1S3, NCOA3, COX4I1, TRIR, POLR3GL, RGS19, H1-4, HMGA1, MX1, EIF2S3, TXNDC15, VASP, CXCR5, TSPAN33, BIRC3, SNRPD2, WNK1, APPL1, PLEKHB2, ZNF121, LRRFIP1, ARL6IP1, SETX, CYBC1, SWAP70, SAMSN1, ITM2C, BCAR3, NUDC, KDM6B, HLA-DQB1, PNISR, CDC42EP3, CHMP2B, RALA, INTS6, EEF1G, CYB5A, C11orf58, ARFGAP1, SESTD1, PCBP1, HLA-DQA1, H2AZ2, SP110, SRGN, CAPG, FABP5, TNF, CD200, ADM, SH2D3A, DDAH2, YPEL5, ZNF165, GAS6, VIM, FCMR, PSMB9, ZSCAN18, ERAP2, DNTTIP2, ZMAT1, VPS26A, SMAP2, BZW1, LRIF1, LMAN2, CMSS1, RAP1A, CCT2, PTMA, CYLD, MXD1, CAPZB, DDIT4, SEMA7A, TIAM2, DDX3Y, SMCHD1, SPAG4, ZRANB2, NEIL1, ZNF107, YWHAH, MOB1A, CDC42SE1, SNX9, FCRL5, NDUFA11, TFRC, OAZ1, NOP56, PTP4A2, ARPC3, KAT6A, DDT, EMP3, NRBP1, RAB8B, ENY2, DYNC1I2, CD40, LSM14A, CD79A, TNIP2, TTC14, ARID4B, RASSF6, CD86, APLP2, BOD1L1, SERPINH1, CSK, C12orf57, ANXA6, AHSA1, TANK, CCL4, EEF2, ERBIN, PAF1, COL19A1, AHNAK, GBP2, SH3BGRL, CXCR4, NUFIP2, NUCLEOLIN, CTSA, CNOT6L, MS4A1, EPS15, ATP5MC3, HLA-DPB1, ZBTB43, HLA-DMA, RTN4, MYH9, CD52, IFNGR2, CTNNB1, NCOR2, SNX2, MAPK1IP1L, EPSTI1, CHMP7, HNRNPH1, TTC3, TACC1, ITGB2, SLAMF6, ECHS1, EIF3H, HVCN1, ARPC5, IFNGR1, EIF4E, SET, ANXA2, SERTAD1, FAM53B, ITGA6, CD27, GAPDH, SLC1A5, C19orf53, GLS, SYNGR2, LSP1, ATM, CDCA7L, APOL6, SUMO2, ARL6IP4, UBE2B, CCT5, H2AZ1, MAT2A, PPP2CA, CHST11, TRAF5, SNX22, SLC38A1, QRSL1, BCL2A1, C1orf162, PEA15, DDX27, SSR2, HIGD2A, EEIG1, MACF1, NOP53, SCIMP, CALM2, PTPN6, EIF3A, SNX3, ABLIM1, YME1L1, SMS, CHPT1, ACTR3, PPP1CB, DUT, ATP5PO, BTLA, METRNL, CLIC1, IQGAP1, CYSTM1, GSPT1, FLNA, RRAGC, CDC42, TMA7, YPEL3, BCAS4, MTPN, IRAG2, ARF6, PFDN5, ERLEC1, GMFG, SYPL1, CD19, CD37, ARHGEF7, MED10, G3BP2, RBM39, TRAF4, WEE1, COX6B1, SDF2L1, PKNOX1, TMSB10, TXNIP, MARCHF3, SP100, ANKLE2, UBE2H, FMNL3, NFKBIB, LARGE1, CYTH4, WDR43, VPS37B, SLAMF7, ETF1, S100A10, GTF3A, SUPT5H, TNFRSF14, CORO1A, DEPP1, PLIN2, TCL1A, EXOSC6, PCBP2, SELL, RIOK1, ITGB1, THRAP3, SUB1, ELF1, RUNX3, HDAC1, FNDC3B, LUC7L3, PHF6, ZBTB7A, INSIG1, CCR7, BTK, SLC16A3, PTPRC, ITPKB, EPN1, NINJ1, GNB1, STX11, TBL1X, P2RX5, PYCARD, C11orf96, SNN, STRBP, PLPP5, MYL12A, PSMB8, UTRN, TRIM38, UBA52, IER5L, LDLRAD4, RARA, ERN1, IFITM2, ANP32B, ALG5, RFTN1, MEPCE, CYBB, YBX1, COBLL1, GSTK1, YWHAB, NDUFA13, PIK3R1, UCP2, AGO2, JCHAIN, BANK1, BLOC1S1, PAFAH1B1, PDK1, ELOB, MAN2A1, LMO4, TMEM109, UQCR11, TMEM106A, RERE, RCSD1, PCDH9, MAP2K3, ZC3HAV1, DNAAF1, AUTS2, BRAF, H4C3, EIF3K, TRAF3, OST4, NPIPB11, PHACTR1, ARID3A, DDX24, STK17A, LCP1, FCER2, SYK, REL, SRSF2, DDX17, COX7C, PSAP, BBLN, CYTH1, MLKL, PRRC2C, MZT2B, RBPJ, ATP5F1B, LGALS1, H1-2, DNAJB6, ARF4, HM13, JMY, ARHGEF1, SP140L, SNRPG, FNDC3A, ATRX, TUT4, MT1X, SELENOK, CD63, PTP4A1, LAPTM5, CBX3, ARL6IP5, SSR3, CD47, FKBP4, TXNDC5, HMOX1, HNRNPF, OPTN, CXXC5, FKBP2, PABPC1, SDCBP, SMAD3, HNRNPA3, CADM1, MPHOSPH8, AIM2, CYB561A3, ATP5F1A, RAB7A, GTF2IRD2, POLR2A, SLC7A5, UBALD2, PNPLA8, FXR1, HBP1, RHOA, HINT1, HEXA, IQSEC1, TAPT1, PMAIP1, TCOF1, CD24, PPP1R15B, SSPN, EVI2B, LGMN, SDC1, SBDS, SIAH2, MZT2A, SLC2A3, MAFG, TSPAN13, BACH1, FAM53C, HLA-DQA2, ARID1B, PTRHD1, HCST, KHDRBS1, BRK1, TPT1, ATP6V1G1, VDAC1, TMEM107, TNRC6C, RRBP1, APRT, JARID2, ALG13, DSE, JSRP1, PDIA4, HSPD1, SLAMF1, CIITA, HMCES, CD70, EIF4G2, PMEPA1, VPREB3, PRKCB, BST2, BASP1, NSD3, GDI2, ADAM28, KMT2E, EIF3E, PGK1, TCF25, BCL7A, ARPC4, USF2, ZC3H8, HNRNPA2B1, CRTC3, MEF2C, HMGCS1, NFE2L2, ATP6V1F, BCL10, KLK1, FAS, CLEC2B, SLC3A2, ZBTB10, PSIP1, TNFRSF13B, UBB, MALT1, HLA-DOA, MANF, HSPA4, GCLM, PHB2, FOXO1, AZIN1, ATP5MG, CFLAR, ARPP19, MAP3K8, IRF4, NIP7, CLK4, TAF1D, AMD1, SERPINB9, ANKRD36B, HDLBP, USP15, DEDD2, ABI3, LYL1, HMGN1, MDM4, PRDX2, NIBAN3, VEGFB, FAU, PPP1R10, SSBP4, GCC2, DDX21, GPBP1, KLHL18, CFL1, EIF3F, MBD4, GBP4, PHF21A, GGA1, ATP5IF1, KPNA4, TES, IRS2, MXI1, CST3, SLA, USF3, SNX29, ANKRD28, GPATCH4, HLA-A, PPP1R2, UBE2D3, PPP1CA, ARIH1, TOMM20, MANEA, ICOSLG, MOB3A, EEF1D, HLA-B, TMEM59, ING1, DENND4A, NFAT5, CR1, GPR183, AFF3, ZNF318, TSPAN8, PIM3, TLE5, PPP1R14B, TBC1D10C, LNPEP, MORF4L1, TOB1, TRAF3IP3, ATP5F1E, ZCCHC7, TAF7, SP140, RELB, RILPL2, PBXIP1, EZR, HSPA6, PPDPF, TERF2IP, BLK, TEX9, FKBP11, LY9, S100A4, DUSP4, CSDE1, SPCS3, CGAS, CREM, NFKB1, CALM1, RAC2, SSH2, MYL12B, EIF2AK4, SPATS2, RUBCNL, TOMM7, VAMP2, HERPUD1, NUDT4, EIF5A, DYNLRB1, PRDX4, NASP, RIC3, ANKRD12, TUBA1B, TRIM26, JAK1, ZNF506, HNRNPM, CITED2, EIF1AX, CREB3L2, STX7, ARID5B, ARPC2, BTG3, ARL4A, ERICH1, SHISA8, OTULIN, ST3GAL1, HNRNPAB, RAN, RPN2, LACTB, POU2AF1, PRP4K, KCNN4, RORA, RP9, NFKBID, RAB3GAP2, H1-10, SARAF, ACTB, SYNE2, CD84, UQCRH, SIL1, ARRDC2, WASHC4, NR4A2, STK38L, IDS, MZB1, ZNF267, DRAM2, KYNU, ZBTB38, CCND2, FTL, FOXP1, SELENOS, IL10RA, SNAP23, NOL7, ATP2B1, PRDX1, RGP1, RSRC2, EPB41L2, FBXO11, LAMTOR4, MGMT, ZFAND6, ANKRD44, GUCD1, SATB1, PFDN2, DGKD, PLEK, KLHL5, ARPC5L, HES1, TP53INP1, GTF2B, CLK1, HNRNPA1, CCT6A, RRP7A, CD80, CCT4, SKAP1, RBMX, NECAP2, METTL8, TMF1, SNRNP70, LPIN1
Column: 12876_2025_3829_MOESM3_ESM.xlsx-B_cells-Unnamed_7

Genes (1306): ARRDC3, ARL5B, SERBP1, PLPP3, EPB41L3, SBDS, TMTC1, GJC1, NOSTRIN, SLC24A1, RELB, JAG1, NINL, RCSD1, TNK2, FHOD1, ZDHHC14, HIVEP2, BTF3, FKBP4, GYPC, RGS17, ATP5PF, TESC, EBNA1BP2, METRNL, CHIC2, PPIC, NCEH1, SLC38A1, FAM107A, MEGF6, SELENOW, FOXC2, GAPDH, YWHAE, AKIRIN1, VMP1, KLHL23, SH3BP5, CD34, VWF, ADD3, KLF3, CPM, ANXA3, C1orf21, TNS2, CTNNB1, NME2, SLC25A5, RASGRF2, ZEB1, FHL1, RAPGEF5, S100A10, PTP4A2, ANKRD12, TGM2, GPR4, ADCY4, NEBL, TMEM176B, BACE2, ATP2B1, HDGFL3, FBLN2, BCR, MINDY4, FAM171B, ZFPM2, MEF2A, IFI6, ERICH1, DSEL, FNIP2, SHANK3, SLCO2A1, ATP6V1B2, SLC7A1, SLC35E4, ARL6IP5, BLOC1S6, UBE2N, KDM6B, SNX9, EFCC1, SRP14, YWHAG, RILPL2, CEACAM1, EEF2K, ACVR1, MANSC1, IL6R, FKBP1A, PRKX, FLNC, GMFG, TMOD2, CDIP1, CCL14, IFITM3, PLXND1, MECOM, HLA-DPA1, PTPRG, GATA6, TMBIM1, MRC1, TOMM22, GAS6, ADAMTS9, DOK5, EHD4, PDPN, GRAP, UNC5B, UGDH, HSPA12B, TNFRSF4, CARD16, NFIL3, RAPH1, IFITM1, ABHD17A, DOCK6, S100A4, IER5L, EFNB2, MAPRE2, HNRNPA1, C17orf67, ST8SIA1, RAB3IL1, STXBP6, JMJD1C, COL4A2, DIXDC1, REV3L, DSTN, TIPE3, SGMS1, HLA-DQA1, CTTNBP2NL, CD59, AIF1L, EGFL7, RHOC, HES4, SELE, HPSE, WWTR1, TOP1, GNAI2, PAFAH2, CD163L1, PLEKHA7, CAV1, ESM1, GABBR1, PLPP1, TGFBR3, MMP17, GJA5, SEPTIN11, SOX13, SRGN, VCAM1, SHROOM1, SNRPF, CTSS, VWA1, RALGAPA2, CP, SMAD3, ACTN1, FOXF1, SEMA3A, PTX3, APOLD1, ZNFX1, ZNF267, SAMD5, PTPRB, CLU, HDHD3, BMX, WDTC1, IFNAR2, G3BP1, COL4A1, S100A13, ROBO3, PRKCA, GIMAP1, RAB3C, VAMP5, EPOP, RASSF4, PEX3, MBNL2, GJA1, FOSL1, SELENOP, SLC16A7, HMOX1, TOMM7, FLT4, HOMER3, SCN3A, CXCL3, MGP, OTUD4, SLC14A1, GSN, PDGFD, HSPD1, LRRC75A, LRRC8C, TSPAN13, SPRY4, HLA-DPB1, HNRNPAB, FAM241A, STAB2, ARL6IP1, BIRC2, RBP1, MCAM, FAM171A1, LHFPL6, SPHK1, PRKCZ, EIF4A1, ICAM1, RGS16, L3MBTL3, TMEM70, EIF5B, ASPH, ZNRF1, RRP12, ARHGAP26, ARL13B, CYSLTR1, FLT1, FTH1, NOVA2, SOX18, HAPLN3, FCN3, TGFBRAP1, DSE, XBP1, GFUS, NR2F1, DSP, DHODH, ADGRF5, SEMA3E, HSPG2, SINHCAF, SERPINB1, SSUH2, MX2, TNFRSF10B, FILIP1L, SLC26A4, CCDC3, SEMA4C, SBF2, PRCP, ADNP2, SOD2, CAST, BLOC1S2, GOLM1, PXDN, PTGER4, STX11, MAP1B, CD81, DUSP23, EIF3E, PIR, TSC22D1, CSF2RB, CLIC5, COL15A1, ITM2B, TIFA, ST3GAL1, ARPC5L, C2CD4B, MMP15, TXN, COBLL1, HSF1, FUT8, SLC3A2, SFPQ, GABARAPL2, CPLANE1, PLSCR1, MLF1, NR4A2, GIMAP7, KNOP1, DLL1, TM4SF1, CPLX1, RSL24D1, RNF169, LEPR, P2RY6, SIK3, MAPK1IP1L, LRATD2, STC2, SELP, SLC9A9, GSPT1, PIK3R3, HECW2, ARL15, LYST, TCN2, CD46, LRRC1, ZBTB38, MAGOH, PPA1, TFF3, HMGA1, RNF8, FRMD6, AGO2, MSX1, MAST4, PGK1, DGKD, MEOX1, TMOD1, NUPR1, FOXO1, SMS, NOLC1, WDR43, NPC2, LIMS1, B3GNT7, AEBP1, EIF3J, ZEB2, DNMBP, USP48, DOC2B, CCDC50, ALPK3, SLC43A2, MRTO4, RTN4, LRRC4C, RSL1D1, IGFBP4, USP38, PRDM1, NOP16, CPNE5, SEMA6B, SPRY1, PLAU, NRN1, ELN, UBE2J1, ACTR3, MYRIP, NASP, PPP1R15B, STRAP, PHLDB1, LIFR, ADGRG6, ARHGEF15, SHC1, MYO6, CTNNAL1, ZNF83, NMT2, EMP1, COX7A2, CALM1, NAA15, RAB8B, RFLNB, BDKRB2, PRDX6, CCNI, SPRY2, SAMD4A, MDK, IFITM2, LIF, RCAN1, CTTNBP2, STMN1, SLC5A3, CLDN5, LHFPL2, GBP2, FABP5, MAT2A, CHCHD10, OSBP2, CHD3, MSANTD3, RAB22A, MATN2, CD63, EIF4A3, CNIH1, CDC42EP5, CRIP2, KANK2, ADAMTS7, TP53I11, PSMD12, KRT18, PCDH12, INHBA, HBEGF, PLEKHB2, ACKR1, SPIDR, NFKBID, ABHD17B, PAWR, UTP25, CHMP4B, PCMTD1, FBLN5, UACA, EEF2, MEX3C, ISG20, SLC2A3, ZMYND8, NES, LRRC8B, MT2A, CAVIN2, BST2, P2RX4, NAA50, TMEM178A, SERPINE2, ANGPTL2, EIF2A, SHB, TBX1, EFNB1, KPNA4, LDLR, GNG2, ART4, MCUB, ITSN2, CCDC102B, HLA-DRA, NOP53, EFEMP1, EIF3H, PELI1, RHOA, PPP2R5A, CCT4, ATP1A1, COL5A2, ADGRL2, FAM167B, TPBG, NFE2L1, IFNGR2, GLUL, FAT4, ITGA2, HNRNPC, CYTH3, GJC2, RBM8A, NR1H3, TUBA1C, FAM162B, DGKH, S100A6, KLHL21, ZNF606, BMP2, RB1CC1, CSF3, GCNT1, MAGEH1, PEAK1, BNC2, TNFAIP8, CYSTM1, MBP, MICAL2, PALD1, TMEM176A, LGMN, NID1, STIP1, GSTK1, CHCHD2, STX7, GCLM, CCT3, DOCK5, VIM, MEIS2, CLIP1, PTHLH, KBTBD11, SIRPA, NUDC, ADAMTS5, RASA4, MAP3K8, LGALS3BP, LTBP1, SGIP1, AEN, REEP3, FN1, PCBD1, ARID5B, RAMP3, SYT11, CBLB, FAM174B, TOMM5, AKAP13, PRRG4, ST13, SPARCL1, RBM6, YBX1, PTPN14, CD74, COLGALT1, CTHRC1, PIEZO1, EFNA5, LTBP4, VAV3, KITLG, TBC1D1, GPM6A, WTAP, ZFHX4, ERI1, LPAR6, FBXO30, PHLDB2, SEMA3G, EXOC3L2, LAMA4, STK38L, CD83, FLCN, REEP1, YAP1, EIF3M, IL15, PIGC, COPS2, SPG7, TLE5, MORF4L2, CPE, NAMPT, ATP1B3, MYZAP, ELOC, PIK3C2B, APLP2, ARF6, HLA-DMA, FCGR2A, CSRP2, ILF2, MBNL1, SEC11C, PSMC4, ZNF385D, HDAC7, BZW1, SV2B, TACC1, PTGS2, TES, SCN9A, MCF2L, FOXP1, TINAGL1, LOX, EDNRB, VEGFC, PLSCR4, SOS1, HIF1A, HLX, PLOD2, TMEM100, GNB4, SPARC, FHL3, PLXNA2, CTSC, JAG2, DNAJB6, IGF1, ELF1, THSD4, ASGR1, CPXM2, HLA-DMB, RFX2, ARHGAP29, MMRN2, MTUS1, SDCBP, ABL2, TMEM47, GRB10, WFS1, AGPAT2, ADGRG3, EPHA2, LAYN, GJA4, CNKSR3, PNO1, MMRN1, NXT1, PLAC9, LDLRAD3, ETS1, PPFIBP1, BZW2, ENTPD1, COL27A1, MAPKAPK2, USP12, NECTIN3, CXCL2, SGMS2, PIEZO2, RASGEF1B, ENSA, CASKIN2, EHD2, NRXN3, MYEF2, CFI, LRIG3, SLC6A6, PTRH2, PTP4A3, RSPO3, RAMP2, MAFG, TPM4, SCN3B, CLEC2B, CCL2, UBL3, S1PR1, G0S2, NCAM1, DLC1, CLEC7A, MEF2C, SASH1, SNCA, GMFB, TRIAP1, CXADR, RAB21, H2AZ1, FKBP11, IFI27, ACER3, SPART, DNASE1L3, CDC42EP3, IGFBP3, SRFBP1, PLS3, KLF7, DLL4, UGCG, IVNS1ABP, EMP3, GLIPR2, RHOU, MYOF, HEPH, MAF, TOMM40, DNTTIP2, ITPR2, MPST, RAB11FIP1, LSR, OAF, RUNDC3B, IGFBP5, TGFB2, NUP153, TCIM, PPTC7, GNG11, USP36, TSPAN5, UBE2D3, HMGN3, PTPN1, CRY1, ALDH3A2, SEZ6L2, TYMP, MYCBP2, PPP1R14A, MICALL2, EIF3L, RACK1, TIAM1, SLC25A33, NID2, TMEM204, PDLIM3, GOLGA8A, DOCK8, INSIG1, ENTREP1, CX3CL1, MARCHF3, SNX2, DPM1, CXCR4, RTKN, PNPLA8, RAI14, SEMA3F, RGCC, LAMB1, MMP1, HNRNPF, EDN1, BCL10, HLA-DQB1, CCDC71L, MCTP1, FGF2, COPRS, MET, ANGPT2, CCDC68, ICAM2, AGPAT1, RAB27A, EEIG1, DST, ARRDC4, ATP13A3, CYP46A1, ROBO1, ST6GAL1, MTHFD2, RNF19B, EGLN3, EPAS1, CARMIL1, TLNRD1, AZIN1, KDSR, CAMLG, SEPTIN6, MRTFB, ENOSF1, NEDD9, TC2N, ADAMTSL2, CCDC80, PTPRE, RELN, CGNL1, OLFM1, TXNRD1, CASP4, VASH1, YWHAH, VCAN, CCL21, NUCLEOLIN, TNFSF10, TMEM184B, ELAPOR2, TP53BP2, PKHD1L1, EIF3F, DDIT4, UBE2D1, ZNG1B, SYNM, SLC7A7, LPCAT2, CHST7, DUSP6, LRRFIP1, CHRDL1, MMP14, ADAM23, FMNL3, FBN1, JAM3, PRDM16, TCP1, DMTN, TLR4, TMEM88, PTPRM, PGM5, PALLD, LRATD1, C6orf141, PTGDS, NANS, GOLGA8B, TNPO1, COL21A1, MEDAG, KCTD17, MLEC, TRPC1, SERPINH1, UBE2B, ATP5F1E, INHBB, TAL1, CMTM3, LYAR, SPECC1, CAMK2N1, PLEKHG5, POSTN, MYCN, PARD6G, ETS2, CSNK2A2, BTG3, TNFRSF11A, HABP4, ANXA1, TSLP, SMAD1, GFOD1, C1orf54, NTS, IRAK2, PGRMC2, F2RL3, NDST1, ADAMTS1, SEMA3D, C1orf115, SRGAP3, EFHD2, CCT2, HINT3, PLEKHG3, ELOVL7, SLC25A3, TSPYL2, FOXC1, CFAP20, GRPEL2, TLL1, PODXL, IL33, STON2, STOM, HEY2, GTPBP4, TSPAN2, CCDC85B, CRTAC1, SOX7, TGFBR2, ZNF800, APCDD1, LTC4S, ZNF92, SLC4A7, OSER1, ADAM15, PDGFC, PKP4, SNU13, STX12, TOX2, TSPAN7, F8, SLC35F2, PROX1, PBDC1, ENO1, AMD1, SESTD1, ASS1, RCAN2, TSPAN11, PSMD11, LGALS3, ST8SIA4, RYBP, KCNJ2, CNTNAP3B, SRPX, NOTCH4, APP, DKK3, ADSS2, DDX21, CAPZA2, PACSIN3, FLRT2, PRKG1, HSPA13, ESAM, PRKAR1B, ITGAV, PLIN5, ST3GAL6, UBE2H, MYH10, TNFRSF10D, PIGZ, CCL23, COQ10B, FXYD6, ALPL, TFPI, LRRFIP2, MOV10L1, EEF1B2, VSIR, THBS1, RDX, ABI3BP, TRIP6, ALAS1, IFI16, CCND1, PI16, ADIRF, POMP, FGF18, PFDN2, SWAP70, CCDC47, LBH, CHST1, PERP, NKTR, LAPTM4A, PTPN3, FAM89A, FES, LHX6, TMTC2, DHH, CTDSPL, MARCKS, RLF, EPB41L2, YBX3, MYL9, ARHGAP4, SNTB2, RNF144B, CDH13, SLC45A4, LRRC59, NPTN, ANKRD28, PABPC1, ENPP4, NIP7, LONRF3, TTN, CLEC3B, BTNL9, JUP, UBE2R2, MFHAS1, ABCD4, ZC3H15, LENG8, NHSL3, IL1R1, INSR, BCL7C, FBLIM1, RAN, HLA-DQA2, PRPSAP1, DYNLT3, PGRMC1, EEF1A1, PMAIP1, LAP3, DHRS12, SNN, GOLGA4, DYSF, EIF1B, ATP8B1, NAV1, TSPO, PDLIM1, PLCB1, PDZD2, DUSP4, PLCXD3, SIPA1L2, JAM2, LY6E, PLCG1, SPEN, RBP7, KCNK5, OSBP, CTSZ, GUCY1A1, PDIA5, KIAA0040, FEM1C, EXOC6, BAZ1A, NUCB2, CALM2, SLC8A1, RHEB, PCDH7, METAP2, ORAI1, TUSC3, SULF1, HLA-E, MSMP, HAS2, VPS35L, GRAMD1A, SSH1, MADCAM1, RBP5, ETF1, TMEM51, IQCE, BGN, SAV1, TRIOBP, EIF1AX, FGL2, KTN1, CHD2, PDLIM4, RFTN1, PNRC2, PCLO, ALOX5AP, NME1, IL7, SERP1, CBR3, AGO3, THY1, EMID1, EIF3A, ASAP2, LPCAT4, DNAJB9, PLCG2, CLIC3, AQP1, C7, DPYSL3, CLIC2, SGCE, ANKRD11, PDCD4, AFAP1L2, CH25H, SESN3, AKAP12, KPNA2, DIPK2B, PLIN2, CXCL8, APOL4, MAX, HLA-DRB1, FAU, CMTM6, SLC16A11, GLT8D2, CXCL12, ATP8A1, EDIL3, LRIG1, CRIP1, SPAG9, ADAMTS6, ITGB4, TMEM50A, LAPTM5, MYO1B, P4HA3, ANKRD6, LARP6, GAS7, CERS6, VDAC1, GABRD, NACA, SFMBT2, KDR, SETBP1, PTPRF, PRKAA2, CITED4, PLAAT4, OSBPL3, LDHA, EFHC1, PRNP, EHD1, MAN1A1, UTP4, FBL, CHST15, ATP2A3, STC1, ITGA8, CEMIP2, NFKB1, HEY1, STK10, HID1, CFAP36, SMOC1, PPP1R2, PFDN4, F11R, ACE, NRIP1, FSTL1, PLVAP, S100A16, ACKR2, BCL6B, ARLN, CST3, SERPING1, EVA1C, COL13A1, LMCD1, RELL1, C8orf33, PLCE1, NFIX, STK32B, EIF5A, MMP2, IL32, LIMA1, IFI27L2, TGIF1, APOD, HNRNPA0, REL, UAP1, MTPN, MPP7, SMAD6, ASRGL1, CYCS, CISD1, OCIAD2, PKN1, PRDM8, SLC48A1, FXR1, NOTCH1, SFRP1, SLC7A5, GIMAP6, TNFRSF25, CDV3, MAP1LC3B, MAP2K3, SVIL, TPT1, ROBO4, AGTPBP1, FAM107B, SLC25A37, KANK1, ZNF608, HMCN2, ITM2C, RRAS, SNRPB, WASF3, ID4, UFM1, CSRP1, DEPP1, RNF217, VAPA, ABLIM1, DDAH1, FABP4, CCDC6, EMILIN1, CYB5R5, TPD52L1, PRXL2A, PLA1A, CCDC69, GRPEL1, MINDY2, CYP1B1, TFPI2, ZBTB43, PLEKHO1, PPP1CB, PCDH1, TSPYL1, TRAPPC2B, MFAP2, SMYD2, RARRES2, NHERF2, PCSK6, DTX1, CAMKK2, PCSK5, CA2, CRIM1, SUB1, TNFRSF12A, NFKBIB, C21orf91, MAFB, FJX1, HSD17B12, CD55, PINK1, NDRG1, UTRN, LGALS1, BIRC3, RRAGC, PITPNC1, FLNB, NFATC2, NFE2L2, EIF3I, COL6A2, NPM1, NRP2, KCTD12, NUDT4, ATP2A2, CYTH1, CD58, PLLP, LPIN2, SGK1, EIF4E, PTTG1IP, DENND4A, NR2F2, GNS, UPP1, ATP13A2, ZMIZ2, SYNJ2, KHDRBS3, TMEM98, COLEC12
Column: 12876_2025_3829_MOESM3_ESM.xlsx-Endothelial-Unnamed_7

Paper: PMC11983802 (part 1 of 5)
